Paper: PMC4689367
Source: Rummagene, which extracts columns of genes from supplementary tables. Genes are given as human symbols even where the study used another organism, and not in the table's order.

Column: bmi-suppl.1-2015-153.nxml--GENE
Caption: syndrome, Wolfram syndrome (WFS), Wilms tumor, focal segmental glomerulosclerosis (FSGS), and systemic lupus erythematosus (**Table 1**)  hPSC lines for modeling kidney diseasesCOL4A5PKD1n.d.Cysts from tubulesPKHD1GLAPODXLHNF1βWFS1ER stress
Genes (6): COL4A5, GLA, PKD1, PKHD1, PODXL, WFS1
